Source: Rummagene, which extracts columns of genes from supplementary tables. Genes are given as human symbols even where the study used another organism, and not in the table's order.

Genes (1080): AANAT, AARD, ABCA12, ABCA7, ABCB11, ABCC3, ABCG2, ABI3BP, ACACA, ACAD10, ACAP3, ACOD1, ACOT11, ACP7, ACSM2B, ADAM30, ADAMTS1, ADAMTS14, ADAMTS17, ADAMTS20, ADAT1, ADCK1, ADCK5, ADCY7, ADCY8, ADGRB2, ADGRE1, ADGRG6, ADGRL1, ADGRV1, ADH4, ADRB3, ADRM1, AEBP1, AFF4, AGBL1, AGBL5, AHNAK2, AHR, AK8, AKNA, ALDH3B2, ALDH7A1, ALG3, ALMS1, ALPG, ALPK2, ALPK3, ALX3, AMER3, AMPH, ANK2, ANKDD1A, ANKIB1, ANKRD40, ANKRD60, ANKZF1, AP1M2, APOB, APOBR, APOL4, APPL1, APPL2, APTX, AQP6, ARFGEF2, ARHGAP21, ARHGEF10, ARHGEF15, ARID1A, ARL14EPL, ARVCF, ASB1, ASB2, ASPRV1, ATAD2B, ATAD3B, ATG2B, ATG9A, ATOSA, ATOSB, ATP10A, ATP7B, ATP8B4, ATXN1, AUTS2, B3GNT8, BAHD1, BAIAP3, BARHL1, BAZ2A, BBS4, BCAM, BCKDHA, BEND2, BIRC6, BMERB1, BOD1, BOD1L1, BPIFB3, BPIFC, BRAF, BRD10, BRD3, BRIP1, BSG, BSN, BTG3, C10orf90, C18orf63, C19orf47, C20orf173, C2CD5, C5, C8A, C9orf50, CACNA1A, CACNA1H, CACUL1, CALCRL, CAMSAP3, CAMTA1, CAPN5, CARD11, CARD14, CARMIL3, CARS1, CATSPER1, CBX4, CCAR1, CCDC13, CCDC144A, CCDC169-SOHLH2, CCDC181, CCDC191, CCDC40, CCDC6, CCDC74B, CCDC80, CCDC85A, CCER1, CCL4L2, CD36, CD5L, CDC42BPA, CDH12, CDH13, CDH6, CDH7, CDHR2, CDKN1C, CDYL, CEACAM3, CEL, CEP112, CEP192, CEP70, CETP, CFAP157, CFAP58, CFAP65, CFB, CHD1, CHFR, CHM, CHRNA5, CHRNB3, CHRND, CHTF18, CIAPIN1, CIMAP2, CLEC18C, CLNK, CLSPN, CNGB1, CNGB3, CNOT11, CNOT6L, COA4, COL15A1, COL27A1, COL28A1, COL4A1, COL5A1, COL5A3, COL6A2, COL6A5, COL6A6, COL7A1, COLQ, COQ7, COQ8A, COQ8B, COQ9, CPED1, CPSF1, CR1L, CRAMP1, CRELD2, CRHR2, CROCC, CRYBB2, CSMD1, CST6, CTNND2, CTSA, CTSO, CTU1, CUX1, CWC25, CX3CR1, CYC1, CYFIP2, CYP27A1, CYP2F1, CYP2W1, CYP46A1, CYP4A11, DAB2IP, DBF4, DBF4B, DCAF7, DCHS1, DCHS2, DCLRE1A, DCPS, DDX24, DDX43, DDX56, DENND3, DEPDC5, DFFA, DGKB, DGKI, DHH, DHRS7C, DHX40, DIP2B, DIS3L, DISP1, DISP2, DLG5, DLL3, DMRT2, DNAH10, DNAH12, DNAH17, DNAH2, DNAH5, DNAH8, DNAI3, DNAJC9, DNMT1, DOCK8, DOHH, DOP1A, DPYS, DSG1, DSP, DSPP, DSTYK, DUOX2, DUOXA1, DUSP19, DYSF, EBLN1, ECSIT, EDAR, EDN3, EFR3B, EGF, EGLN1, EHBP1L1, EHMT2, EIF2AK4, EIF3A, EIF4ENIF1, ELMOD3, ELN, EMID1, ENDOG, ENPP5, EP300, EPPK1, ERMARD, ERMN, ERN1, ERVFRD-1, ESS2, EVC2, EVI5, EXOC3L1, EXOSC2, EYS, F5, FAM151A, FAM161A, FAM174A, FAM181B, FAM222B, FAM241B, FAM47B, FANCA, FANCD2, FANCI, FAR1, FASTKD1, FBXO44, FBXO45, FCGR2A, FCN3, FCRL5, FDCSP, FDXACB1, FFAR2, FGF11, FGFR4, FGFRL1, FH, FIGN, FKBP10, FLG, FLG2, FLII, FLNB, FLT1, FLYWCH1, FOXD1, FOXH1, FOXK1, FOXL1, FOXO1, FOXP3, FPR1, FSBP, FSCN2, FSHR, FSIP2, GAA, GABRA4, GABRP, GABRR3, GARIN3, GAS2L3, GASK1A, GAST, GCC1, GCDH, GCM2, GCSAM, GDF9, GGACT, GGT7, GIMAP8, GLE1, GLIS1, GLIS2, GLMN, GLS, GLT1D1, GMPPB, GNA15, GOLGA4, GP9, GPAM, GPX2, GRIA1, GRIN2A, GRIN2C, GRK4, GRK7, GRM1, GSX1, GUCA1B, GZMK, H2BC11, HACL1, HAS1, HCN2, HDAC4, HDLBP, HEATR1, HEATR5B, HECTD1, HELLS, HHEX, HLA-B, HMCN1, HNRNPL, HNRNPLL, HPR, HPS4, HPS5, HRC, HRNR, HS1BP3, HS3ST6, HSPA5, HSPA6, HSPBP1, HTR4, HTRA1, HYDIN, IDH2, IFNA16, IFNA8, IGF1R, IGF2R, IGFBP6, IGSF10, IGSF3, IL17RA, IL1R1, IL22RA1, IL2RB, IL34, IL4I1, IMPA1, IMPG2, INSL3, INSYN2A, INTS14, IPO9, IRAG1, IRF2BP1, IRS1, IRX2, ISOC1, ITGB1, ITPKB, ITSN2, IVD, JAKMIP2, JAKMIP3, KALRN, KAT8, KATNB1, KAZN, KCNAB2, KCNJ14, KCNK9, KCNV1, KCP, KDM7A, KHDC1, KIAA0825, KIAA1549, KIAA1671, KIAA1755, KIF1A, KIF1B, KIF21A, KIF24, KIF25, KIF26A, KIF2A, KIF5C, KIR3DL3, KLF14, KLF9, KLHDC4, KLHL17, KLHL36, KLHL41, KMT2C, KRAS, KRT81, KRT86, KRTAP1-1, KRTAP1-3, KRTAP13-1, KRTAP3-2, KRTAP9-2, LAMA5, LAMB3, LAMC2, LANCL1, LARS1, LCOR, LDAH, LDLRAD1, LGR6, LHX4, LILRA4, LILRB5, LMBR1, LMF1, LMTK3, LONRF1, LRP2, LRP6, LRRC10, LRRC15, LRRC24, LRRC47, LRRC74A, LRRC8C, LRRIQ1, LRRK1, LRRK2, LRRN2, LRRN3, LRSAM1, LTB4R2, LTBP4, LY6G5B, MAEA, MAGEB6, MAP1S, MAP3K5, MAP3K6, MAP4K4, MAP7D3, MAP9, MAPK10, MAPKAPK2, MARCO, MARK4, MAVS, MBD6, MCCC2, MCL1, MDN1, MED13, MEF2A, MEGF6, MESP2, MEST, METTL13, METTL14, MEX3A, MFSD1, MFSD6, MGA, MICAL1, MICAL2, MICAL3, MIER2, MISP, MKI67, MLLT10, MLYCD, MMP15, MMP17, MMP8, MOAP1, MOSPD3, MOV10, MOV10L1, MPDZ, MPHOSPH9, MPP2, MRC1, MRPL45, MRPS27, MRPS5, MS4A10, MST1, MTERF1, MTFMT, MTMR2, MTTP, MTX2, MUC12, MUC16, MUC2, MUC3A, MUC7, MXRA8, MYLK3, MYO15A, MYO18B, MYO1H, MYOM1, MYPN, MYRF, NADK, NAT9, NAV2, NBEAL1, NBN, NCAPH, NCOA7, NCOR2, NDST1, NDUFV3, NECTIN2, NEMP1, NFATC2, NFATC2IP, NFATC3, NFKB2, NFKBIZ, NIBAN1, NINL, NKPD1, NKX2-8, NLRC3, NLRP2, NMB, NOA1, NOL8, NOP14, NOS1, NOS2, NOTCH1, NOTCH2, NPHP4, NPHS1, NPSR1, NR3C1, NR3C2, NRAP, NRBP1, NRG1, NRIP3, NRROS, NRXN2, NTRK1, NUGGC, NUP210L, NUP93, OBP2A, OBSCN, OC90, OCA2, OMA1, OPRD1, OR10A7, OR10R2, OR14C36, OR1J1, OR2K2, OR2M5, OR2V1, OR52A5, OR5AU1, OR5D18, OR5K4, OR5T2, OR6P1, OR7E24, OR8B2, OR8B3, ORC3, ORC6, OSBPL10, OSBPL6, OSM, OVCH1, OVGP1, P2RY13, PABPC5, PACC1, PADI1, PAGE3, PAK5, PALM, PALM3, PARG, PARP10, PARP8, PASK, PAX4, PCDH10, PCDH9, PCDHA3, PCDHA9, PCDHB11, PCDHB5, PCDHB7, PCDHB9, PCDHGA9, PCSK1, PDAP1, PDE4D, PDE9A, PDGFRB, PDK2, PDPK1, PDZD7, PDZRN4, PEAK1, PERM1, PEX1, PGAP1, PGBD1, PGCKA1, PGLYRP4, PGR, PHETA1, PHF12, PHF20, PHF20L1, PHOSPHO2-KLHL23, PI16, PI4KA, PIEZO1, PIEZO2, PIGZ, PKD1L2, PKHD1, PKHD1L1, PKN3, PLA2G15, PLAAT5, PLAC8, PLAT, PLEC, PLEKHN1, PLEKHS1, PLIN4, PLXND1, PMF1-BGLAP, PMM2, PMPCB, POLQ, POLR2I, POPDC3, POT1, POTEF, POU4F2, PPAN-P2RY11, PPFIBP1, PPIG, PPIL2, PPM1N, PRB3, PRDM13, PREP, PRG4, PRKAR1A, PRKCG, PRKDC, PRKG1, PROP1, PRR14, PRR14L, PRR22, PRRC2B, PRRT3, PRSS56, PRTN3, PRUNE2, PSG11, PSG2, PSG6, PSRC1, PTBP3, PTGR3, PTPN13, PTPRO, PTPRS, PTPRT, PTPRU, PVR, PVRIG, PYGB, R3HCC1L, RAB34, RABEPK, RAD9A, RALGAPB, RAP2C, RARA, RASGRF2, RASGRP1, RASL10A, RBL2, RBMS2, RCCD1, REDIC1, REEP6, RELN, REV3L, RFPL2, RFPL3, RFX1, RGL4, RGPD2, RGPD8, RGS12, RGS16, RHBDF2, RIN2, RLF, RMDN2, RNF139, RNF186, RNF217, RORB, RRBP1, RRM2, RSAD2, RSPH10B, RUNDC3A, RYR1, RYR2, RYR3, S100A4, S100PBP, S100Z, SACK1C, SACK1E, SAMD1, SAMD11, SAMD4A, SAMD8, SAMD9L, SAR1B, SASH1, SATL1, SCAF8, SCAND1, SCAP, SCARF2, SCN7A, SCNN1B, SDCCAG8, SDK1, SDS, SDSL, SEC31B, SEL1L3, SEMA4F, SENP5, SENP6, SEPTIN12, SEPTIN4, SERGEF, SERPINA1, SERPIND1, SESN2, SESTD1, SETBP1, SETD5, SGSM1, SH2B1, SH2D5, SH3RF3, SH3TC2, SHH, SHISA9, SHPRH, SIDT2, SINHCAF, SIPA1, SIPA1L2, SIPA1L3, SIRT1, SKIC3, SKIL, SLC11A1, SLC12A3, SLC14A2, SLC17A9, SLC19A2, SLC20A1, SLC22A8, SLC25A33, SLC25A48, SLC25A51, SLC2A5, SLC36A2, SLC4A1, SLC52A2, SLC5A11, SLC7A9, SLC9C2, SLITRK5, SLX4, SMC1B, SMG6, SMIM15, SMO, SMURF2, SMYD1, SNAP29, SNCAIP, SNORC, SNX19, SNX4, SOAT2, SP4, SPAG6, SPATA18, SPATA31C1, SPATA31F1, SPATA31G1, SPG11, SPIRE2, SPN, SPTBN4, SRCAP, SRGAP1, SRGAP3, SRRM2, SRRM3, SRSF4, SSC4D, SSH1, SSH2, SSTR5, ST6GAL2, STAT3, STH, STK36, STK4, STPG4, STUB1, SUPT6H, SV2C, SVEP1, SYDE2, SYN3, SYNE1, SYNGR4, SYTL3, SYVN1, TACC3, TAFA3, TAFA5, TBC1D23, TBX18, TCF12, TDRD6, TECTA, TEKT3, TELO2, TENM2, TEPSIN, TESK2, TEX44, TEX55, TFB2M, TFRC, TG, TGFBR2, THBS1, THOC3, TIAM2, TICAM1, TIMELESS, TIMM50, TLR1, TMEM116, TMEM131L, TMEM168, TMEM184B, TMEM198, TMEM255B, TMEM54, TMIGD2, TMPO, TMPRSS11A, TMPRSS6, TNFRSF18, TNFRSF6B, TNIP1, TNRC6C, TNS3, TOGARAM2, TOX4, TP53, TPM2, TPR, TPTEP2-CSNK1E, TRAF3IP3, TRIM24, TRIM31, TRIM55, TRIM64B, TRIML2, TRIOBP, TRIP11, TRPM2, TRPV4, TSC22D2, TSHZ2, TSHZ3, TSPAN16, TSPO, TSSK1B, TTBK1, TTC7A, TTF2, TTL, TTN, TXLNB, TXNDC15, TXNRD2, TYMP, UACA, UBA6, UBE2O, UBE2V2, UBR1, UNC13C, UNC80, UNK, UQCC1, URB1, USH1G, USHBP1, USP14, USP19, USP29, USP42, VEPH1, VPS13A, VPS13B, VPS50, VPS53, VWA3A, WASHC2C, WASHC4, WDR19, WHRN, WNK2, WNK3, WSCD2, WWOX, XIRP2, XRCC1, XRN1, YOD1, ZAN, ZBTB34, ZBTB35, ZBTB4, ZBTB5, ZBTB7C, ZC2HC1C, ZC3H4, ZC3H6, ZCWPW2, ZDBF2, ZFAND2B, ZFC3H1, ZFHX4, ZFYVE28, ZNF132, ZNF180, ZNF215, ZNF236, ZNF296, ZNF341, ZNF410, ZNF415, ZNF416, ZNF469, ZNF480, ZNF488, ZNF512, ZNF550, ZNF559, ZNF561, ZNF575, ZNF576, ZNF605, ZNF613, ZNF618, ZNF638, ZNF648, ZNF653, ZNF736, ZNF764, ZNF77, ZNF783, ZNF786, ZNF804A, ZNF813, ZNF827, ZNF839, ZNF843, ZNHIT2, ZSCAN18, ZSCAN20, ZSCAN32, ZSWIM4
Column: 13073_2019_654_MOESM2_ESM.xlsx-SNU1411_tsv-gene_name

Genes (1057): AARD, ABCA4, ABCF3, ABHD16A, ABI1, ABI3, ABL2, ACADS, ACAN, ACBD5, ACCS, ACE, ACO1, ACOT11, ACSM4, ADAD2, ADAM18, ADAM30, ADAMTS14, ADAMTS15, ADAMTS20, ADAT3, ADD3, ADGRG3, ADGRG4, ADGRV1, ADRM1, AFTPH, AGAP2, AGRN, AHDC1, AHNAK, AICDA, AJAP1, AKAP11, AKAP12, AKAP13, AKAP9, AKNAD1, ALDH1B1, ALDH3B2, ALG1L2, ALK, ALPI, AMBRA1, AMER3, AMOTL2, ANGEL2, ANK3, ANKAR, ANKMY1, ANKRD12, ANKRD35, ANKRD60, ANKRD61, ANKRD62, ANKRD65, ANO1, ANO10, ANO7, ANP32A, ANXA1, ANXA3, AP1M2, AP4B1, APEX2, APMAP, APOA4, ARAP2, ARHGAP23, ARHGAP25, ARHGAP33, ARHGAP9, ARHGEF33, ARHGEF4, ARL6IP4, ARPC1B, ARPIN-AP3S2, ARRDC2, ASAP1, ASB16, ASCC3, ASCL4, ASPM, ATG16L1, ATMIN, ATN1, ATP11A, ATP8B4, ATXN2, AUTS2, BAIAP2L2, BAIAP3, BASP1, BCL7B, BEGAIN, BEND2, BEST2, BID, BIN2, BIN3, BNC2, BPIFB3, BPTF, BRCA2, BRD10, BRD2, BRWD1, BSG, BTBD18, BTBD7, BTN2A1, BTN3A1, BZW1, BZW2, C11orf87, C17orf78, C18orf63, C1QTNF9, C1QTNF9B, C6orf136, CABS1, CACNA1C, CACNA1E, CACNA1H, CALD1, CALML5, CALML6, CAMK2D, CAMK2G, CAMKK2, CAMSAP1, CAMTA2, CAPN13, CAPZB, CARD6, CARD9, CARM1, CARMIL2, CARNMT1, CASP8AP2, CASR, CATSPER1, CBR1, CC2D2B, CCAR2, CCDC154, CCDC171, CCDC63, CCDC7, CCL20, CCL8, CCNB1IP1, CCP110, CCPG1, CCT6B, CD19, CD22, CD300LF, CD34, CDC14A, CDC42BPA, CDCP1, CDCP2, CDH13, CDH22, CDH23, CDH5, CDHR1, CDHR3, CDHR4, CDK11B, CDS1, CDSN, CENPN, CENPT, CEP128, CEP72, CES5A, CFAP100, CFAP251, CFAP44, CFAP68, CFH, CFHR1, CFHR2, CFHR3, CFHR4, CFI, CHAC2, CHD1L, CHD7, CHP2, CHRDL1, CHST13, CIMIP2A, CKAP2, CLASP1, CLPTM1, CMYA5, CNBD2, CNGA1, CNOT1, CNP, CNTFR, CNTNAP4, COA3, COASY, COBLL1, COG2, COG5, COL24A1, COL4A1, COL4A3, COL6A1, COL6A6, COPZ1, COQ8A, CORIN, CPA3, CPS1, CPXM2, CRACDL, CRACR2B, CREBBP, CRYBB2, CRYBG3, CSMD3, CST9L, CSTF2, CSTF2T, CTNNB1, CTSW, CUBN, CUL7, CUX1, CUZD1, CYP1A1, CYP2A7, CYP4F2, CYRIA, DACT2, DAPK3, DAZL, DCAF12, DCTN4, DDI1, DDR2, DDX23, DDX54, DDX55, DDX6, DEFB126, DENND1B, DENND3, DENND5A, DEPTOR, DHRS13, DHRS4, DHX35, DHX37, DKK2, DLEC1, DLG2, DLL3, DMAC2L, DMBT1, DMD, DNAH1, DNAH10, DNAH11, DNAH12, DNAH14, DNAH17, DNAH2, DNAH7, DNAH9, DNAI7, DNAJB5, DNAJC5B, DNMT3B, DOCK3, DOCK4, DRC11, DSE, DST, DUS2, E2F1, E4F1, ECD, ECHDC3, EDRF1, EEA1, EEF1A2, EEF1D, EEF2, EGF, EGFR, EHBP1L1, EIF2B1, ELAVL3, ELK4, EMILIN2, EML6, ENPP1, ENPP3, ENTHD1, ENTPD3, ENTPD5, ENTREP3, EOGT, EOMES, EPG5, EPHA10, EPHA6, EPHB1, EPYC, ERC1, ERG, ERI3, ERICH3, ESR2, ESX1, ESYT2, EVC2, EXO5, EXOSC8, EYS, EZR, F10, F13A1, F13B, F5, FAAP20, FABP12, FAM186B, FANCC, FBN3, FBXO15, FBXO6, FCRL4, FHIP1B, FHL5, FIGN, FKBP15, FLG, FLT1, FLYWCH1, FMO2, FMO3, FNDC7, FOCAD, FOLR3, FOXJ1, FOXK1, FOXN1, FOXRED1, FRAS1, FREM3, FRK, FRMPD4, FRY, FSIP2, FUS, GAB2, GAL3ST4, GALNT4, GALNTL6, GATA2, GATA4, GATA5, GATAD2A, GBP3, GBX1, GC, GCNT2, GDA, GFM2, GFPT1, GGACT, GGNBP2, GHRHR, GLI2, GLS, GMIP, GNA12, GNAO1, GNB2, GON4L, GP5, GPA33, GPC1, GPR142, GPR162, GPSM1, GRAMD1A, GRAMD1B, GRAMD2A, GRIN3A, GSC, GTF2E1, GTF3C1, GUCA1B, H2AC16, HABP4, HAL, HAO2, HECTD1, HECW2, HERC1, HIF1A, HIP1R, HK1, HLA-DQB1, HMCN1, HMCN2, HPSE, HRC, HS3ST6, HSPBAP1, HSPD1, IBTK, IDH2, IFRD1, IFT122, IFT54, IFT57, IGFALS, IGSF10, IHH, IKBKB, IL1RAPL1, INTU, INVS, IQCH, IQGAP3, IRAK2, IRX6, ITGA1, ITGA7, ITIH5, ITPKB, ITPKC, JAKMIP2, JARID2, JMJD1C, JMJD8, JMY, JPH1, JPH3, KATNIP, KCNG4, KCNH6, KCNV2, KDM7A, KERA, KHDC3L, KHSRP, KIAA1217, KIAA1549, KIAA1755, KIAA2013, KIF19, KIF20A, KIF24, KIF26A, KIF9, KIR3DL3, KIRREL2, KISS1, KLC4, KLHL1, KLK10, KMT2A, KMT2B, KPNB1, KRABD4, KRT3, KRT8, KRT86, KRTAP10-3, KRTAP19-8, L3MBTL1, LAMA2, LAMA4, LAMA5, LAMC1, LAMC2, LARP4, LAT2, LCE1F, LCN6, LGI2, LHCGR, LIG4, LIPI, LIPK, LIPT2, LMTK2, LPA, LPGAT1, LRIG3, LRP2, LRP5, LRRC32, LRRC8C, LRTM3, LRTOMT, LTB4R, LTBP3, LY6G6F, LYAR, LYPD5, LYPLAL1, LYST, LZTR1, MAFB, MAGEC1, MAGEE1, MAGI3, MAGIX, MAN2C1, MAP10, MAP2K3, MASP2, MBTPS1, MCM2, MCM3AP, MCUB, MDGA1, MDGA2, MED12L, MED13L, MEF2B, MEGF8, METTL21C, MFAP1, MGA, MIA3, MICALL2, MIER1, MIIP, MISP, MKLN1, MLF1, MLH3, MLIP, MLLT10, MLYCD, MMP28, MMP8, MNDA, MOAP1, MON1B, MORC3, MPPE1, MRC2, MRPL1, MRPL16, MTCL3, MTFMT, MTG1, MTNAP1, MTUS2, MUC16, MUC2, MUC22, MUC3A, MUC5AC, MUC5B, MUC6, MYBBP1A, MYEOV, MYH11, MYH9, MYLK4, MYO1H, MYO3A, MYO6, MYO9B, MYOCD, MYOM3, MYRF, MZF1, NAA25, NACAD, NACC2, NAP1L5, NAT2, NAV3, NBAS, NBEA, NBEAL1, NCAPG2, NCKAP1L, NCKAP5, NCOR2, NDUFB10, NEB, NEK9, NFE2L1, NID1, NINL, NKG7, NLRP3, NLRP4, NMBR, NOSTRIN, NOTUM, NPAS4, NPHS2, NPSR1, NR4A3, NRP2, NRXN2, NSUN7, NTNG2, NUMB, NUP205, NUP210L, NUPR1, NUTM2F, OBSCN, OBSL1, OOEP, OPLAH, OR13C4, OR13F1, OR2T29, OR2T3, OR2T35, OR2T5, OR4A15, OR4D2, OR4P4, OR51Q1, OR5M3, OR6S1, OR7C2, OR9A4, ORC1, OSGEPL1, OTOA, OXGR1, P2RY13, P2RY14, PACSIN1, PALD1, PALLD, PALM, PAMR1, PANK2, PANK4, PAOX, PAPLN, PARG, PATL1, PCCB, PCDH11X, PCDH17, PCDHB3, PCDHGA3, PCDHGB4, PCLO, PCSK5, PDCD11, PDCL2, PDE6C, PDLIM2, PELI3, PEPD, PEX6, PHACTR2, PHC1, PHKB, PHKG2, PHLDB3, PIKFYVE, PKD2, PKN1, PKP1, PKP3, PLA2G7, PLB1, PLCB1, PLCB4, PLCG2, PLCH2, PLEC, PLEKHA4, PLEKHA6, PLEKHD1, PLEKHG2, PLEKHM3, PLXNB3, PODXL, POLM, POLN, POLR1A, POLR1B, POLRMT, PPAN-P2RY11, PPP2R1B, PPRC1, PRB1, PRB2, PRB3, PRDM10, PRDM6, PRG4, PRKCB, PRKCZ, PRKDC, PRMT3, PRNP, PRODH2, PROM2, PROX1, PRR23E, PRR36, PRRC2A, PRUNE1, PSAPL1, PSG1, PSG6, PSMD9, PTCH1, PTCHD3, PTGDR, PTGS2, PTPDC1, PTPMT1, PTPN18, PTPN5, PTPN7, PTPRB, PTPRC, PTPRK, PTPRQ, PUS10, PYGB, QRICH1, QSER1, R3HCC1L, RAB35, RAB37, RAB40C, RAD9A, RALY, RAPGEF5, RARS2, RASGRP1, RBFOX3, RBM19, RBM20, RBM23, RBM27, RBM33, RBMXL3, RCCD1, RDX, REG3G, RELN, REV1, RFXAP, RGS12, RHBG, RHO, RILP, RIMBP2, RIOK1, RNASE10, RNASEH2B, RNF126, RNF151, RNF224, RNFT2, ROBO1, ROPN1B, ROS1, RPUSD4, RSPH3, RSPH4A, RTL1, RTN4, RUBCNL, RYR2, SACS, SAE1, SAFB, SAPCD2, SASH1, SAXO1, SAXO5, SBF2, SBSPON, SCG3, SCMH1, SCN11A, SCN8A, SCYL2, SDK1, SDK2, SEC16B, SEC24C, SEMA4F, SEMA4G, SERAC1, SERPINB2, SETD2, SETD7, SFRP1, SGIP1, SGO2, SGTA, SH2B3, SHANK1, SHC1, SHCBP1, SHD, SIK3, SIX4, SKIC2, SLC15A2, SLC22A15, SLC22A6, SLC25A27, SLC27A4, SLC27A5, SLC28A3, SLC29A4, SLC35F3, SLC45A1, SLC46A2, SLC4A4, SLCO5A1, SLFN5, SLIT1, SLX4, SMARCD1, SMC6, SMG1, SMIM3, SMPD3, SMYD1, SNAP47, SNED1, SNRNP40, SNX16, SNX32, SON, SOX1, SOX6, SP110, SPATA13, SPATA31C1, SPATA31F1, SPATA46, SPEG, SPN, SPO11, SPTA1, SPTAN1, SRM, SRP72, SRPRA, SRRM5, SRSF7, STOM, STX12, STX4, STX5, STXBP4, SUCO, SULT2B1, SUOX, SUPT20HL1, SVIL, SYCP1, SYNE2, SYNPO, SYNPO2L, TAAR8, TAB1, TANC1, TAP2, TAS2R41, TATDN2, TBC1D24, TBC1D7, TBC1D9, TBX20, TBX21, TCHH, TCTN2, TDRD5, TEAD3, TECPR2, TENM2, TENM4, TENT5C, TEX15, TFB2M, TG, TGFBR3, TGM2, TGM4, TGM6, TIPE1, TKT, TLR1, TLR10, TLR3, TM4SF4, TMCC3, TMCO6, TMEM120B, TMEM130, TMEM156, TMEM163, TMEM184A, TMEM184B, TMEM255B, TMEM259, TMEM53, TMEM82, TMX2, TNFRSF18, TNFRSF1B, TNK2, TNN, TNPO2, TNXB, TONSL, TP53I11, TPCN2, TPTE, TRAPPC10, TRAPPC11, TRAPPC2L, TRIL, TRIM28, TRIM4, TRIM50, TRIM56, TRIM60, TRIM72, TRIM8, TRIP13, TRIP6, TSC22D2, TSSK4, TTC33, TTC34, TTLL5, TTN, TUBA3D, TUBB6, TXNRD2, TXNRD3, UCK2, UFSP1, UGT1A3, UGT1A4, UGT1A8, UGT2B4, ULBP1, UNC5CL, URB2, USH1C, USH2A, USP13, USP2, USP24, USP33, UTRN, VANGL2, VCAN, VILL, VIPR1, VN1R1, VPS13A, VPS13D, VPS39, VPS50, VPS53, VPS8, VSIG2, VWA5B2, VWC2, WARS1, WDFY4, WDPCP, WDR18, WDR33, WDR6, WDR62, WDR64, WDR81, WDR90, WEE2, WFDC10B, WFS1, WHRN, XIRP2, YDJC, YJEFN3, YLPM1, YTHDC1, YY1AP1, ZBBX, ZBED4, ZBTB24, ZBTB35, ZBTB47, ZDBF2, ZDHHC12, ZFHX2, ZFHX3, ZFHX4, ZFPL1, ZFYVE26, ZFYVE28, ZMYM3, ZNF175, ZNF181, ZNF185, ZNF215, ZNF225, ZNF268, ZNF280A, ZNF282, ZNF333, ZNF34, ZNF418, ZNF460, ZNF469, ZNF503, ZNF518B, ZNF600, ZNF609, ZNF610, ZNF641, ZNF662, ZNF667, ZNF684, ZNF695, ZNF71, ZNF773, ZNF778, ZNF783, ZNF792, ZNF804A, ZNF808, ZNF837, ZNHIT6, ZSCAN5B
Column: 13073_2019_654_MOESM2_ESM.xlsx-SNU1460_tsv-gene_name

Genes (1096): ABCA3, ABCA7, ABCB11, ABCC1, ABCC3, ABCC9, ABCF2, ABCF3, ABCG1, ABCG4, ABHD11, ABLIM1, ABLIM2, ABRA, ABTB2, ABTB3, ACACA, ACACB, ACAN, ACO1, ACR, ACTL8, ACTN1, ACTN4, ACVR1C, ADAM12, ADAM2, ADAM29, ADAMTS15, ADAMTS4, ADAMTS9, ADAMTSL1, ADCY3, ADCY4, ADGRA3, ADGRG1, ADGRG3, ADGRL1, ADGRV1, ADNP, ADPGK, AFAP1, AGAP9, AGBL3, AHDC1, AHNAK2, AJM1, AKAP13, AKAP3, AKAP4, AKR1B15, ALG11, ALG2, AMER3, AMOTL2, ANK1, ANK2, ANKMY1, ANKRD13D, ANKRD31, AP1G2, AP2B1, APC, APEX2, APOL1, APOL6, ARAF, ARHGAP31, ARHGDIB, ARHGEF3, ARID1B, ARID2, ARSD, ARSL, ARV1, ASPM, ASTN2, ATAD2B, ATM, ATP11A, ATP2A3, ATP4A, ATP5ME, ATP7A, ATP8A1, ATP8B2, ATP8B4, ATXN7, AXDND1, BAHCC1, BAZ2B, BCKDHA, BCL9L, BCOR, BDH2, BET1L, BHLHE41, BICD1, BMAL1, BMPR2, BNC2, BNIP5, BOP1, BPGM, BRD10, BRWD1, BUD23, C19orf84, C1R, C2, C21orf58, C2CD4B, C2CD4D, C8orf44-SGK3, CABLES2, CACNA1F, CACNG2, CADPS, CALML6, CAMSAP3, CAND2, CAPG, CAPN8, CAPSL, CARF, CARMIL1, CASP8AP2, CATIP, CC2D1B, CCDC182, CCDC39, CCDC81, CCDC85C, CCDC87, CCDC89, CCDC90B, CCL4L2, CCNG2, CCNL2, CCSER1, CCSER2, CD163L1, CD1D, CD22, CD244, CD248, CD5, CD68, CDC20B, CDC42BPG, CDHR4, CDKN1C, CEL, CEMIP2, CENPN, CEP104, CEP128, CEP152, CEP44, CEP55, CEP72, CERT1, CES5A, CFAP184, CFAP251, CFAP46, CFAP74, CFAP90, CFB, CFHR3, CGREF1, CHAMP1, CHD1L, CHD4, CHD6, CHIT1, CHP2, CHPF, CHSY1, CIART, CIB4, CILP2, CIT, CKMT2, CLASP1, CLCN1, CLCNKB, CLDN15, CLDN20, CLIP1, CLN5, CNGB1, CNNM1, CNTN3, COG3, COIL, COL14A1, COL16A1, COL18A1, COL4A2, COL4A4, COL5A1, COL6A2, COL6A5, COLEC11, COPS6, CORO1B, CPA4, CPNE1, CPSF1, CRB2, CSMD2, CSNK2A2, CSTB, CTBP2, CTRC, CTSW, CTTNBP2, CUEDC1, CUL7, CYP4F12, DAND5, DCAF4L1, DCDC1, DCUN1D1, DDHD2, DDTL, DDX24, DDX25, DDX54, DECR2, DEFB4A, DENND10, DENND3, DGAT2L6, DGCR2, DGKA, DGKH, DGKZ, DHCR7, DHRS13, DHRS4, DIDO1, DLGAP3, DMXL1, DMXL2, DNAAF9, DNAH1, DNAH12, DNAH17, DNAH7, DNAJC14, DOCK11, DOCK6, DONSON, DOT1L, DPYD, DPYSL2, DSCAML1, DTX4, DUOX2, DUSP16, DVL1, DYNC1LI2, DYNC2H1, E2F1, EDAR, EEA1, EEF1B2, EFHB, EGF, EGR4, EHMT1, EIF2S1, EIF5AL1, ELF1, ELK3, ELMOD3, ELP1, EMID1, ENAH, ENDOU, ENG, ENO2, ENTREP2, ENTREP3, EPHA10, EPHB2, EPM2A, EPPK1, EPS15L1, EPS8L2, EPX, ERAP1, ERO1A, ERVFRD-1, ESCO2, ESPNL, ESYT2, ESYT3, ETNPPL, EVPL, EXD3, EYS, F2RL3, FAM117A, FAM170B, FAM186A, FAM186B, FAM47B, FANCD2, FANCG, FASN, FAT1, FAT4, FBN2, FBN3, FBXL22, FBXO40, FBXW5, FBXW8, FCAMR, FER1L5, FGF13, FGFR1, FGFR2, FHIP1B, FKBP10, FKBP4, FLG, FLI1, FLNA, FLNC, FLT4, FNDC4, FOCAD, FOXM1, FPR3, FRAS1, FRMPD1, FRMPD3, GALC, GALK2, GALM, GAPVD1, GAST, GC, GCGR, GCSAM, GEMIN5, GFRA1, GFRA2, GGH, GGT7, GIMD1, GLS, GNG13, GNPDA2, GOLGA1, GON4L, GORAB, GPR150, GPRIN2, GPSM1, GRAP2, GRIFIN, GRIN2D, GRIP2, GRM2, GRM3, GRM6, GRM7, GRPR, GUCY1A2, HACL2, HADH, HADHB, HAGH, HAUS6, HCN3, HDAC10, HDAC7, HECTD1, HECTD3, HEPHL1, HERC1, HERC2, HEXA, HHAT, HHIPL1, HIBADH, HID1, HIF1A, HIVEP2, HK3, HLA-C, HLA-DQA1, HMCN2, HNRNPLL, HOXA6, HOXA7, HSF5, HSPA14, HTR1A, HYDIN, ICAM1, IFI44, IFIH1, IFNAR2, IFT122, IFT172, IGFBP5, IGLL5, IGSF3, IGSF9, IKBKB, IKZF1, IL10RB, IL17RC, IL4R, IL7R, IMPG2, INO80D, INO80E, INTS1, INTS6, IRAG2, IRAK1BP1, IRX6, ISCU, ISM1, ITCH, ITGA1, ITGA5, ITGB5, ITIH4, ITIH5, ITLN2, ITPKB, ITPRIP, IVL, JSRP1, KALRN, KANK1, KANK2, KANSL3, KCNA1, KCNA5, KCNAB2, KCND3, KCNQ4, KCTD15, KDM3A, KDR, KERA, KIAA1671, KIF13A, KIF13B, KIF18B, KIF19, KIF1A, KIF21A, KIF27, KIF2C, KIF5A, KIF7, KIFC3, KIR2DL3, KIRREL2, KIRREL3, KL, KLB, KLHL24, KLHL27, KLHL28, KLHL41, KMT2C, KMT2D, KRT15, KRT33B, KRT38, KRT6C, KRT81, KRTAP10-7, KRTCAP3, KSR2, LACTB, LAMA2, LAMA5, LAMB3, LBR, LCK, LCORL, LCT, LDB3, LDHC, LETM1, LHX2, LIF, LILRA6, LIMK2, LIX1, LLGL1, LMCD1, LOXL4, LPAR1, LPO, LPXN, LRCH2, LRP1B, LRRC15, LRRC3, LRRC74A, LRRC8C, LRRN4, LRTM3, LSM11, LTBP2, LYPD1, LYST, MAGED1, MALRD1, MAMDC2, MAMDC4, MANBA, MAP10, MAP3K11, MAP3K15, MAP3K6, MAP7D1, MAPK10, MBD6, MBOAT7, MCEMP1, MED14, MED15, MEFV, MEGF11, MEGF8, METTL26, METTL27, MFRP, MFSD2B, MGA, MGAT5, MGRN1, MGST3, MICALL2, MKLN1, MMP15, MMP2, MOCS3, MON1B, MPHOSPH10, MPND, MRC2, MRM1, MROH2A, MROH7, MRPS9, MRRF, MRTFA, MRTFB, MSH2, MTCL2, MTMR11, MTMR14, MTMR2, MTUS2, MTX3, MUC12, MUC16, MUC17, MUC2, MUC21, MUC22, MUC3A, MUC4, MUC5B, MUC6, MUC7, MUS81, MYADM, MYBPH, MYCBP2, MYEF2, MYH15, MYH7B, MYO3B, MYOF, MYOG, NAB1, NALF1, NANP, NAPB, NARF, NBEAL1, NCOA4, NDST1, NEFM, NELFCD, NF1, NFATC3, NFE2L3, NFKB2, NHERF4, NINL, NKX2-8, NLRP2, NLRP5, NLRX1, NOP2, NRG1, NRIP1, NRROS, NSG2, NTF3, NUDT8, NUP205, NUP210, NUP214, NUTM2F, NVL, NXPE1, OCSTAMP, OGDHL, OPN3, OPRD1, OPRK1, OR10V1, OR13C9, OR1A2, OR2AG2, OR2C3, OR2L3, OR2T29, OR2T5, OR2V1, OR4F6, OR52E2, OR5J2, OR5M8, OR5M9, OR5T1, OR6C2, OR7A10, OR7D2, OR8U3, OSM, OSMR, OTC, OTOA, OTOG, OTOGL, OXGR1, OXR1, P2RX5, P2RX7, PABPC3, PADI4, PAGE2B, PAK2, PAK4, PALLD, PARD3B, PARP10, PATJ, PCDH15, PCDH18, PCDH19, PCDH7, PCDH9, PCDHA1, PCDHA9, PCDHB15, PCDHB9, PCDHGB2, PCNT, PCYT1B, PDCD6, PDE4C, PDLIM5, PDS5A, PDZD8, PEAK1, PEAK3, PELI2, PFKL, PFN3, PIAS4, PIEZO1, PIK3CD, PIK3R1, PIKFYVE, PITPNM1, PKD1L2, PKD2, PKHD1, PLA2G7, PLBD2, PLCG1, PLEC, PLEKHA7, PLEKHG3, PLEKHM1, PLPP1, PLSCR4, PLXNA3, PMPCB, POC5, POLE, POLN, POLR3C, POP4, PPIG, PPL, PPM1D, PPOX, PPP1R36, PRB1, PRB2, PRB3, PRDM9, PRG4, PRIMPOL, PRKAA1, PRKAR1B, PRKD3, PRKN, PRMT9, PROC, PROX2, PRPF8, PRR21, PRR23B, PRRC2A, PRSS21, PRSS41, PRSS56, PRX, PSTPIP1, PTCD3, PTCHD1, PTCHD3, PTGS1, PTK2B, PTPDC1, PTPN18, PTPN23, PTPRB, PTPRE, PTPRF, PTPRK, PTPRT, PTPRU, PUS3, PUS7, PUSL1, PXDN, PXDNL, PYGO2, QRFP, RALYL, RANBP17, RASA1, RASEF, RASGRF2, RASGRP1, RASSF2, RBBP7, RBBP8NL, RBFOX3, RBM15B, RBM20, RBM44, RCOR3, RCVRN, RDH12, RECQL4, REEP6, REM1, RETREG3, RETSAT, RGL4, RGPD8, RGS1, RGS19, RGS8, RHBDF1, RIC1, RIF1, RLN1, RNF10, RNF141, RNF170, RNF175, RNF213, RNF26, RNF31, RNPEP, RNPEPL1, ROBO2, ROCK1, RPL10, RPUSD3, RRM1, RRP12, RTEL1, RUNDC3A, RUNX1, RYR2, RYR3, S100A5, SALL3, SAMD1, SAMD11, SATB1, SAXO1, SBF1, SCAMP3, SCFD2, SCG2, SCN5A, SCP2D1, SCUBE1, SDHA, SDK2, SEC16A, SEL1L3, SELENOH, SEMA6B, SERGEF, SERPINF2, SERPING1, SESN1, SESN2, SETD9, SEZ6L, SFI1, SFMBT2, SFTPA1, SGK1, SGSM3, SGTA, SH2B3, SH2D3C, SH2D4B, SH3PXD2B, SH3TC2, SHANK1, SHANK2, SHANK3, SHPRH, SHROOM2, SHROOM4, SI, SIL1, SIN3B, SIPA1L2, SIPA1L3, SKIL, SLC13A1, SLC16A11, SLC20A2, SLC22A23, SLC22A3, SLC23A2, SLC25A23, SLC25A35, SLC26A4, SLC2A7, SLC2A8, SLC33A1, SLC35F3, SLC36A1, SLC38A10, SLC39A8, SLC41A1, SLC44A5, SLC4A11, SLC4A4, SLC4A8, SLC52A2, SLC6A2, SLC6A6, SLC7A14, SLC7A4, SLC7A9, SLC8A2, SLC9C1, SLCO1C1, SLIT3, SLX4, SMAD4, SMARCA4, SMPDL3B, SNAP47, SNED1, SNN, SNORC, SNX19, SNX5, SNX8, SOCS4, SORCS2, SOX1, SOX4, SP3, SPACA7, SPAG1, SPATA31A1, SPATA31C1, SPATA31E1, SPATA31F1, SPATA31H1, SPATA6L, SPESP1, SPG7, SPMIP6, SPMIP7, SPPL2B, SPPL2C, SPRN, SPTAN1, SPTBN5, SRCAP, SRRM3, ST3GAL1, ST6GAL2, STARD3, STARD9, STX11, STX16, SUN2, SUPT20HL1, SUSD2, SVOPL, SYBU, SYCP3, SYDE2, SYNDIG1L, SYNE1, SYNE2, SYT8, TAAR6, TAB1, TAC1, TBC1D17, TBC1D23, TBKBP1, TCEAL4, TECPR1, TENM1, TENM3, TENM4, TEX38, TFPI2, TG, TGFBRAP1, THBS1, THSD1, TIAM2, TICAM1, TIMMDC1, TIMP1, TJP3, TKTL2, TLL1, TLR1, TLR10, TLR4, TMC2, TMEM132B, TMEM200B, TMEM216, TMEM250, TMEM255B, TMEM278, TMEM86A, TMTC3, TNFSF11, TNFSF18, TNK2, TNNT3, TNRC18, TOGARAM2, TOPAZ1, TOPORS, TOR3A, TPRN, TRAF1, TRAF5, TRAF7, TREML4, TRIM2, TRIM44, TRPS1, TRPV6, TSC2, TSHZ2, TSLIG3A, TSPOAP1, TTLL12, TTN, TUBGCP6, TUT4, UACA, UBAP1L, UBE2N, UBE2NL, UBN2, UBR1, UBXN11, UCN2, UGT1A6, UGT2B15, UMODL1, UNC5B, UPF3A, UQCRFS1, USP26, USP28, USP40, USP42, USP43, UTP14A, UTP18, UTS2B, VAV1, VCPKMT, VCX3B, VEPH1, VIL1, VIPAS39, VIPR1, VIRMA, VMA12, VPS37D, VPS4A, VPS50, VSIG10L, VWA3B, WDFY4, WDR17, WDR64, WDR81, WLS, WNK2, WNT10B, XAB2, XPO6, YIPF4, YWHAE, ZDHHC11, ZDHHC18, ZFP37, ZFP42, ZFPM1, ZFYVE28, ZGPAT, ZIC1, ZKSCAN7, ZMIZ1, ZNF142, ZNF215, ZNF217, ZNF235, ZNF282, ZNF318, ZNF334, ZNF365, ZNF410, ZNF469, ZNF483, ZNF493, ZNF518B, ZNF576, ZNF598, ZNF605, ZNF638, ZNF684, ZNF687, ZNF697, ZNF721, ZNF75A, ZNF780A, ZNF791, ZNF792, ZNF804A, ZNF827, ZNF831, ZNF844, ZNF862, ZNF93, ZSCAN20, ZXDC
Column: 13073_2019_654_MOESM2_ESM.xlsx-SNU283_tsv-gene_name

Paper: PMC6599263 (part 11 of 14)
